Paper: PMC5057148
Gene lists read by software from the paper's tables and supplementary files (Rummagene). Names were converted to human gene symbols, whatever the organism studied; row order is not kept.

Column: srep35021.nxml--Gene_SNP
Genes (6): CXCL8, IL10, IL1B, TLR2, TLR4, TLR9

Column: srep35021-s2.xls-Sheet1-Gene
Caption: Supplementary Table S8
Genes (9): CXCL8, IL10, IL13, IL1B, IL4, IL6, TLR2, TLR4, TLR9
